Paper: PMC5885469
Gene lists read by software from the paper's tables and supplementary files (Rummagene). Names were converted to human gene symbols, whatever the organism studied; row order is not kept.

Column: TORJ-12-37.nxml--Unnamed_0
Caption: **1**  Methylation analysis of individual loci in osteoarthritisECMCOL2A1MSC on chondrogenesisOA chondrocytesCOL9A1COL10A1ACANProteasesMMP3MMP9MMP13ADAMTS4InflammationIL1BIL8SOCS2LEPROS-relatedSOD2iNOSChondrogenesisSOX9SOX4RUNX2Growth factorsBMP7SOSTGDF5Otherp21WAF1/CIP1DIO2
Genes (21): SOX9, SOCS2, SOX4, ACAN, GDF5, COL2A1, MMP3, MMP9, CXCL8, MMP13, SOD2, IL1B, LEP, DIO2, ADAMTS4, SOST, MMRN1, COL9A1, COL10A1, BMP7, RUNX2
